Source: Rummagene, which extracts columns of genes from supplementary tables. Genes are given as human symbols even where the study used another organism, and not in the table's order.

Genes (10): SLC2A9, NGDN, PPARA, ACKR2, ACKR1, UBXN11, CYB5R2, KLKB1, MUC21, ATP1A4
Column: nihms866113.nxml--Gene
Caption: discovered 16 common SNV with significant association with at least one of the phenotypes (**Table 3**)  Significant single variant level associationsPPARANGDNCYB5R2MUC21UBXN11ATP1A4ACKR2DARCOR10J3KLKB1SLC2A9

Paper: PMC5687071
